Paper: PMC11612655
Gene lists read by software from the paper's tables and supplementary files (Rummagene). Names were converted to human gene symbols, whatever the organism studied; row order is not kept.

Column: main.nxml-Table_2-Gene_symbols
Genes (10): ATP1A1 HEPH SLC2A2 SLC11A2 CYBRD1 SLC2A5 SLC5A1 FTH1 TFRC SLC40A1
